Paper: PMC7820890
Gene lists read by software from the paper's tables and supplementary files (Rummagene). Names were converted to human gene symbols, whatever the organism studied; row order is not kept.

Column: fneur-11-636981.nxml--Gene
Caption: In the original article, there was a mistake in **Table 1**  Genetics of the present MFM patient cohortDESBAG3FLNCFHL1TTN
Genes (5): BAG3, DES, FHL1, FLNC, TTN
